Paper: PMC9243035
Gene lists read by software from the paper's tables and supplementary files (Rummagene). Names were converted to human gene symbols, whatever the organism studied; row order is not kept.

Column: 41531_2022_Article_346.nxml--gene
Caption: on days 11 and 25 of dopamine neuron differentiation (Fig. 3, Tables 3 and **4**)  Genes significantly differentially expressed at Day 25GSTT1HLA-DRB5MS4A6EHOXA5GSTM1FAM203BPRPH2PSCATBX1HLA-DRB1CYP4F31PSLC18A2TTPAHLA-DQB1CYP4V2NOS2AL592284.1PCDHB8CRYZTYW3ECHDC3TAF9BHIST1H4CHLA-DMAGBP3NPIPB15TMEM257RGPD2CHL1CNTN4CNTN6
Genes (29): SLC18A2, HLA-DQB1, PSCA, SLITRK2, PCDHB8, TYW3, H4C3, HLA-DRB5, CHL1, ECHDC3, TAF9B, CNTN4, GSTM1, HOXA5, CNTN6, MS4A6E, PRPH2, CRYZ, GSTT1, NPIPB15, RGPD2, HLA-DMA, NOS2, TBX1, CYP4V2, HGH1, GBP3, TTPA, HLA-DRB1

Column: 41531_2022_346_MOESM3_ESM.xlsx-Sheet1-Supplemental_Table_2_Unique_WES_LGD_Variants
Caption: Cukier et al., 2022, Data set 2
Genes (134): CCHCR1, GLT6D1, FLG, PCDHB8, ACTN2, HLA-B, PRSS3, ATXN3, KIAA0825, OR13C5, CASP7, JAKMIP3, PRKRA, PLEKHH1, GUCA1C, ZNF681, MICA, FAM81B, C1orf105, OR4L1, USP17L10, CD22, FLG2, PTPRQ, TLR5, NPSR1, PLK5, ZNF813, C11orf16, PYGL, GBGT1, HLA-DQB1, IGFN1, PRAMEF2, SLC25A44, DNAI3, TIGD6, KISS1, NOXO1, TPSD1, SLC6A18, OR5K4, ERI1, AGXT2, PEBP4, AMPD1, GPRC6A, ZNF669, CASP5, TIMCC, RELN, PSG8, POU2AF2, TMEM255B, NOD2, MUC4, DDX39B, POMT1, ZNF880, PSORS1C1, FCGR2A, DBH, PCDHGA8, ZFP64, ZNF80, DCHS2, CELA1, KIR2DL1, HLA-DQA1, ACOT4, PABPC1, SLC41A3, ZNF527, CLYBL, ZSCAN31, MUC6, CYP2C8, DNAJC28, CHN2, TMPRSS4, GREB1, RRM2B, PDE4DIP, SRA1, SYNE2, VWA3B, ADH4, GRIN3B, UBTFL1, OR52E8, OR52N4, ZNF443, HLA-A, HLA-DRB1, ANKRD31, LRRIQ1, NPC2, GNLY, PRAMEF12, CEMIP2, HLA-DRB5, MUC22, DPT, SPATA4, HLA-C, MUC3A, CIT, SPATC1, EFCAB13, NOMO2, EPPK1, CBS, SAXO2, ZNF599, KRTAP10-7, ZNF283, FCRL6, KRTAP10-6, URB1, ADCK5, GSTCD, KRTAP4-8, C7orf57, PSG1, GFRAL, KCNA3, OR51Q1, RHBG, ZNF486, GSDMB, PNLIPRP3, GPATCH11, DBI, NLRP5

Column: 41531_2022_346_MOESM4_ESM.xlsx-Sheet1-Supplemental_Table_3_Unique_WES_Variants_in_Differentially_Expressed_Genes
Caption: Cukier et al., 2022 Data set 3
Genes (24): HLA-B, MS4A6E, H4C3, HLA-DQB1, NOS2, ADAMTS13, CYP4V2, FTCD, ECHDC3, GBP3, CRYZ, PRPH2, HLA-DMA, PSCA, NPIPB15, HLA-DRB1, GRM7, CNTN6, CHL1, TBX1, PCDHB8, HLA-DRB5, CNTN4, ULK4
